Paper: PMC13520321
Gene lists read by software from the paper's tables and supplementary files (Rummagene). Names were converted to human gene symbols, whatever the organism studied; row order is not kept.

Column: 13287_2026_5079_MOESM3_ESM.docx-2-Primer_name
Genes (17): KCNJ2, NPPB, HEY1, TNNT2, SCN5A, BCL2, NPPA, ATP2A2, PECAM1, MYH7, IL6, TUBB, MYH6, AFP, MYL2, HEY2, MYL7

Column: 13287_2026_5079_MOESM3_ESM.docx-3-Antibody_name
Genes (7): POU5F1, TNNT2, PECAM1, MYL7, SOX2, NANOG, MYL2
